Gene lists read by software from the paper's tables and supplementary files (Rummagene). Names were converted to human gene symbols, whatever the organism studied; row order is not kept.

Genes (6): AFP, C3, C5, ITIH3, TF, TFRC
Column: vaccines-08-00257.nxml--Abbr
Caption: the ProtTech’s ProtQuest software by blasting in the UniProt protein database is shown in **Table 1**  Mass spectrometry results of protein bands ≥70 kDa excised from the gel electrophoresisTFITIH3α2MIgMsAlbTFRCC5AFPC3KNG2

Paper: PMC7349957
